Paper: PMC8914062
Gene lists read by software from the paper's tables and supplementary files (Rummagene). Names were converted to human gene symbols, whatever the organism studied; row order is not kept.

Column: fgene-13-799970.nxml--Gene
Caption: the network, implying they may play a key role in the progress of diseases (**Table 3**)  Summary of potential TFs of hub genesSTAT3SOX2MYCSMAD4TRIM28SALL4GATA2SPI1ESR1HNF4ATP53
Genes (9): CXCR4, FN1, IL1B, IL6, PROS1, SERPINE1, SST, VEGFA, VWF

Column: fgene-13-799970.nxml--TFs
Caption: the network, implying they may play a key role in the progress of diseases (**Table 3**)  Summary of potential TFs of hub genesSTAT3SOX2MYCSMAD4TRIM28SALL4GATA2SPI1ESR1HNF4ATP53
Genes (11): ESR1, GATA2, HNF4A, MYC, SALL4, SMAD4, SOX2, SPI1, STAT3, TP53, TRIM28
